Source: Rummagene, which extracts columns of genes from supplementary tables. Genes are given as human symbols even where the study used another organism, and not in the table's order.

Genes (22): RIMS4, TTLL5, USH2A, DLST, MIDEAS, AREL1, LIN52, MACROD2, BMP2, PLCB1, VRTN, TASP1, MKKS, FOXA2, EIF2B2, CPEB2, LTBP2, RND3, PROX2, ABCD4, TMX4, FCF1
Column: Data_Sheet_1.docx-0-Nearest_gene
Caption: The PCA plot is shown in **Supplementary Figure 1B**  Click here for additional data file

Paper: PMC8366400
